Paper: PMC4045804 (part 2 of 2)
Source: Rummagene, which extracts columns of genes from supplementary tables. Genes are given as human symbols even where the study used another organism, and not in the table's order.

Column: pone.0098718.s001.xlsx-8-Gene_Sym
Genes (9): KDR, FGFR2, ERBB2, EGFR, RET, PDGFRA, APC, ALK, FGFR3

Column: pone.0098718.s001.xlsx-9-Gene_Sym
Genes (14): FGFR3, PIK3CA, PDGFRA, ERBB2, KRAS, TP53, MET, ATM, AKT1, ALK, APC, KDR, RET, FGFR2

Column: pone.0098718.s005.xlsx-1-Gene_Sym
Caption: case have been attached to this paper as supporting information in Microsoft Excel-formatted files (**File S5**)  Deep-sequencing data for 26 resected tissues from PDAC without IPMN. (XLSX)  Click here for additional data file
Genes (9): KDR, KRAS, PDGFRA, RET, FGFR2, TP53, APC, ERBB2, FGFR3

Column: pone.0098718.s005.xlsx-2-Gene_Sym
Genes (11): FGFR3, FGFR2, PDGFRA, MPL, ERBB2, ATM, KDR, KRAS, RET, APC, PIK3CA

Column: pone.0098718.s005.xlsx-3-Gene_Sym
Genes (13): PTEN, ALK, EGFR, FGFR3, STK11, MPL, ERBB2, RET, FGFR2, AKT1, PDGFRA, APC, KDR

Column: pone.0098718.s005.xlsx-4-Gene_Sym
Genes (14): KRAS, KDR, SMARCB1, FGFR3, ALK, TP53, SMAD4, RET, EGFR, PDGFRA, FGFR2, APC, PIK3CA, ERBB2

Column: pone.0098718.s005.xlsx-5-Gene_Sym
Genes (11): KDR, KRAS, FGFR3, AKT1, APC, PIK3CA, RET, PDGFRA, FGFR2, EGFR, ERBB2

Column: pone.0098718.s005.xlsx-6-Gene_Sym
Genes (11): RET, KDR, SMO, ATM, FGFR2, FGFR3, APC, ERBB2, TP53, PDGFRA, KIT

Column: pone.0098718.s005.xlsx-7-Gene_Sym
Genes (11): APC, ERBB2, TP53, ABL1, MPL, FGFR3, FGFR2, KRAS, KDR, PDGFRA, RET

Column: pone.0098718.s005.xlsx-8-Gene_Sym
Genes (14): ERBB2, KIT, APC, SMAD4, MPL, TP53, FGFR2, KDR, KRAS, PDGFRA, ATM, RET, FGFR3, NPM1

Column: pone.0098718.s005.xlsx-9-Gene_Sym
Genes (9): FGFR3, ERBB2, KIT, RET, FGFR2, APC, KDR, PDGFRA, SMO

Column: pone.0098718.s005.xlsx-10-Gene_Sym
Genes (11): RET, PDGFRA, FGFR2, KRAS, EGFR, ERBB2, ATM, KDR, FGFR3, APC, ALK

Column: pone.0098718.s005.xlsx-11-Gene_Sym
Genes (11): APC, ERBB2, PDGFRA, MET, TP53, SMAD4, RET, KRAS, FGFR3, KDR, FGFR2

Column: pone.0098718.s005.xlsx-12-Gene_Sym
Genes (10): FGFR1, FGFR2, KRAS, KDR, APC, TP53, FGFR3, ERBB2, PDGFRA, RET

Column: pone.0098718.s005.xlsx-13-Gene_Sym
Genes (13): RET, PDGFRA, FGFR2, ERBB2, PIK3CA, KDR, KRAS, MET, EGFR, APC, FGFR3, SMAD4, TP53

Column: pone.0098718.s005.xlsx-14-Gene_Sym
Genes (10): KRAS, APC, PTEN, FBXW7, MET, KDR, VHL, CSF1R, FGFR3, PDGFRA

Column: pone.0098718.s005.xlsx-16-Gene_Sym
Genes (8): PDGFRA, KDR, CSF1R, APC, FGFR3, KRAS, RET, TP53

Column: pone.0098718.s005.xlsx-17-Gene_Sym
Genes (10): TP53, FGFR3, RET, SMAD4, KDR, CDKN2A, PDGFRA, MET, APC, STK11

Column: pone.0098718.s005.xlsx-18-Gene_Sym
Genes (7): SMAD4, FGFR3, APC, KRAS, PDGFRA, PTEN, KDR

Column: pone.0098718.s005.xlsx-19-Gene_Sym
Genes (7): PDGFRA, TP53, EGFR, FGFR3, APC, KDR, KIT

Column: pone.0098718.s005.xlsx-20-Gene_Sym
Genes (9): MET, KDR, APC, FGFR1, FGFR3, TP53, KRAS, PDGFRA, RET

Column: pone.0098718.s005.xlsx-21-Gene_Sym
Genes (8): CDH1, EGFR, KDR, APC, PDGFRA, KRAS, FGFR3, TP53

Column: pone.0098718.s005.xlsx-22-Gene_Sym
Genes (11): ATM, FLT3, KRAS, RET, APC, PDGFRA, TP53, FBXW7, FGFR3, CTNNB1, FGFR1

Column: pone.0098718.s005.xlsx-23-Gene_Sym
Genes (8): TP53, APC, SMAD4, PDGFRA, EGFR, KRAS, FGFR3, RET

Column: pone.0098718.s005.xlsx-24-Gene_Sym
Genes (8): PDGFRA, TP53, KRAS, EGFR, FGFR3, APC, CTNNB1, PTEN

Column: pone.0098718.s005.xlsx-26-Gene_Sym
Genes (9): KDR, APC, ABL1, PDGFRA, TP53, SMAD4, KRAS, RET, FGFR3

Column: pone.0098718.s007.xlsx-37-Gene_Sym
Caption: Deep-sequencing data for six resected tissues from PDAC derived from IPMN. (XLSX)  Click here for additional data file
Genes (12): FGFR3, ERBB2, APC, CDKN2A, EGFR, RET, KDR, ATM, FGFR2, PDGFRA, SMARCB1, SMAD4

Column: pone.0098718.s007.xlsx-38-Gene_Sym
Caption: Deep-sequencing data for six resected tissues from PDAC derived from IPMN. (XLSX)  Click here for additional data file
Genes (12): ERBB2, FGFR2, APC, RET, FGFR3, KDR, PIK3CA, PDGFRA, KIT, TP53, ATM, STK11

Column: pone.0098718.s007.xlsx-39-Gene_Sym
Caption: Deep-sequencing data for six resected tissues from PDAC derived from IPMN. (XLSX)  Click here for additional data file
Genes (12): ERBB2, APC, KRAS, STK11, KDR, MPL, FGFR3, CDKN2A, PDGFRA, RET, FGFR2, NPM1

Column: pone.0098718.s007.xlsx-40-Gene_Sym
Caption: Deep-sequencing data for six resected tissues from PDAC derived from IPMN. (XLSX)  Click here for additional data file
Genes (12): KRAS, RET, MLH1, ATM, FGFR3, FGFR2, TP53, GNAS, KIT, PDGFRA, APC, KDR

Column: pone.0098718.s007.xlsx-41-Gene_Sym
Caption: Deep-sequencing data for six resected tissues from PDAC derived from IPMN. (XLSX)  Click here for additional data file
Genes (23): NOTCH1, MET, SMAD4, BRAF, RB1, STK11, FLT3, KIT, CTNNB1, FGFR3, CDH1, GNAS, KRAS, PTPN11, PDGFRA, APC, KDR, EGFR, PIK3CA, TP53, FGFR2, RET, IDH1

Column: pone.0098718.s007.xlsx-42-Gene_Sym
Caption: Deep-sequencing data for six resected tissues from PDAC derived from IPMN. (XLSX)  Click here for additional data file
Genes (14): KRAS, FGFR3, APC, PDGFRA, TP53, PIK3CA, MET, FLT3, KDR, NOTCH1, FGFR2, RB1, RET, BRAF

Column: pone.0098718.s003.xlsx-32-Gene_Sym
Caption: Deep-sequencing data for 39 pure pancreatic juice in pancreatic ductal adenocarcinoma (PDAC). (XLSX)  Click here for additional data file
Genes (23): ERBB4, KIT, ATM, JAK3, ALK, FGFR2, APC, NPM1, RET, PDGFRA, MET, FGFR3, PIK3CA, ERBB2, KRAS, CSF1R, STK11, HNF1A, KDR, EGFR, AKT1, SMAD4, TP53

Column: pone.0098718.s003.xlsx-33-Gene_Sym
Caption: Deep-sequencing data for 39 pure pancreatic juice in pancreatic ductal adenocarcinoma (PDAC). (XLSX)  Click here for additional data file
Genes (12): MET, KRAS, ERBB2, FGFR2, ATM, TP53, FGFR3, ERBB4, ALK, APC, KDR, PDGFRA

Column: pone.0098718.s003.xlsx-34-Gene_Sym
Caption: Deep-sequencing data for 39 pure pancreatic juice in pancreatic ductal adenocarcinoma (PDAC). (XLSX)  Click here for additional data file
Genes (16): PDGFRA, APC, ATM, PIK3CA, ERBB2, SMARCB1, KRAS, SMO, RET, FGFR2, KIT, FGFR3, NPM1, TP53, KDR, ALK

Column: pone.0098718.s003.xlsx-35-Gene_Sym
Caption: Deep-sequencing data for 39 pure pancreatic juice in pancreatic ductal adenocarcinoma (PDAC). (XLSX)  Click here for additional data file
Genes (10): PDGFRA, TP53, KIT, FGFR3, SMO, KRAS, FGFR2, KDR, APC, RET

Column: pone.0098718.s003.xlsx-36-Gene_Sym
Caption: Deep-sequencing data for 39 pure pancreatic juice in pancreatic ductal adenocarcinoma (PDAC). (XLSX)  Click here for additional data file
Genes (15): SMAD4, SMO, APC, TP53, RET, SMARCB1, NPM1, ATM, ERBB2, PDGFRA, NOTCH1, FGFR2, KDR, FGFR3, ALK

Column: pone.0098718.s003.xlsx-37-Gene_Sym
Caption: Deep-sequencing data for 39 pure pancreatic juice in pancreatic ductal adenocarcinoma (PDAC). (XLSX)  Click here for additional data file
Genes (12): PDGFRA, ATM, SMARCB1, FGFR2, MET, KDR, RET, ERBB2, MLH1, APC, FGFR3, PIK3CA

Column: pone.0098718.s003.xlsx-38-Gene_Sym
Caption: Deep-sequencing data for 39 pure pancreatic juice in pancreatic ductal adenocarcinoma (PDAC). (XLSX)  Click here for additional data file
Genes (12): RET, FGFR2, PDGFRA, ATM, KDR, SMO, FGFR3, TP53, APC, ERBB2, PIK3CA, SMARCB1

Column: pone.0098718.s003.xlsx-39-Gene_Sym
Caption: Deep-sequencing data for 39 pure pancreatic juice in pancreatic ductal adenocarcinoma (PDAC). (XLSX)  Click here for additional data file
Genes (9): RET, FGFR3, JAK3, ERBB2, EGFR, PDGFRA, APC, FGFR2, KDR

Column: pone.0098718.s003.xlsx-40-Gene_Sym
Caption: Deep-sequencing data for 39 pure pancreatic juice in pancreatic ductal adenocarcinoma (PDAC). (XLSX)  Click here for additional data file
Genes (10): ATM, ERBB2, APC, TP53, KDR, SMO, PDGFRA, FGFR2, EGFR, FGFR3

Column: pone.0098718.s003.xlsx-41-Gene_Sym
Caption: Deep-sequencing data for 39 pure pancreatic juice in pancreatic ductal adenocarcinoma (PDAC). (XLSX)  Click here for additional data file
Genes (11): STK11, ERBB2, SMAD4, FGFR2, CDKN2A, PDGFRA, FGFR3, MET, TP53, KDR, APC

Column: pone.0098718.s003.xlsx-42-Gene_Sym
Caption: Deep-sequencing data for 39 pure pancreatic juice in pancreatic ductal adenocarcinoma (PDAC). (XLSX)  Click here for additional data file
Genes (13): SMARCB1, KIT, PIK3CA, AKT1, FGFR2, ERBB2, EGFR, ATM, APC, PDGFRA, FGFR3, KDR, RET

Column: pone.0098718.s003.xlsx-43-Gene_Sym
Caption: Deep-sequencing data for 39 pure pancreatic juice in pancreatic ductal adenocarcinoma (PDAC). (XLSX)  Click here for additional data file
Genes (7): FGFR3, FGFR2, KDR, AKT1, APC, RET, PDGFRA

Column: pone.0098718.s003.xlsx-44-Gene_Sym
Caption: Deep-sequencing data for 39 pure pancreatic juice in pancreatic ductal adenocarcinoma (PDAC). (XLSX)  Click here for additional data file
Genes (8): FGFR2, PDGFRA, FGFR3, SMAD4, KDR, APC, TP53, AKT1

Column: pone.0098718.s003.xlsx-45-Gene_Sym
Caption: Deep-sequencing data for 39 pure pancreatic juice in pancreatic ductal adenocarcinoma (PDAC). (XLSX)  Click here for additional data file
Genes (9): FGFR2, APC, KDR, RET, ERBB2, PDGFRA, ATM, FGFR3, STK11

Column: pone.0098718.s003.xlsx-46-Gene_Sym
Caption: Deep-sequencing data for 39 pure pancreatic juice in pancreatic ductal adenocarcinoma (PDAC). (XLSX)  Click here for additional data file
Genes (11): ERBB2, APC, FGFR2, AKT1, KDR, ATM, RET, PDGFRA, FGFR3, PIK3CA, MPL

Column: pone.0098718.s003.xlsx-47-Gene_Sym
Caption: Deep-sequencing data for 39 pure pancreatic juice in pancreatic ductal adenocarcinoma (PDAC). (XLSX)  Click here for additional data file
Genes (9): APC, FGFR3, KDR, PDGFRA, MET, ERBB2, KRAS, ATM, RET

Column: pone.0098718.s003.xlsx-48-Gene_Sym
Caption: Deep-sequencing data for 39 pure pancreatic juice in pancreatic ductal adenocarcinoma (PDAC). (XLSX)  Click here for additional data file
Genes (12): KDR, PDGFRA, APC, FGFR3, EGFR, RET, FGFR2, STK11, KRAS, SMARCB1, SMAD4, TP53

Column: pone.0098718.s003.xlsx-49-Gene_Sym
Caption: Deep-sequencing data for 39 pure pancreatic juice in pancreatic ductal adenocarcinoma (PDAC). (XLSX)  Click here for additional data file
Genes (13): NOTCH1, KDR, TP53, PIK3CA, ALK, PDGFRA, FGFR3, RET, KIT, ERBB2, FGFR2, APC, SMO

Column: pone.0098718.s003.xlsx-50-Gene_Sym
Caption: Deep-sequencing data for 39 pure pancreatic juice in pancreatic ductal adenocarcinoma (PDAC). (XLSX)  Click here for additional data file
Genes (9): PDGFRA, FGFR3, KDR, ATM, FGFR2, EGFR, KIT, RET, APC

Column: pone.0098718.s003.xlsx-51-Gene_Sym
Caption: Deep-sequencing data for 39 pure pancreatic juice in pancreatic ductal adenocarcinoma (PDAC). (XLSX)  Click here for additional data file
Genes (6): FGFR3, APC, TP53, ERBB2, KDR, PDGFRA

Column: pone.0098718.s003.xlsx-52-Gene_Sym
Caption: Deep-sequencing data for 39 pure pancreatic juice in pancreatic ductal adenocarcinoma (PDAC). (XLSX)  Click here for additional data file
Genes (7): ATM, FGFR1, FGFR3, PDGFRA, KDR, APC, MET

Column: pone.0098718.s003.xlsx-53-Gene_Sym
Caption: Deep-sequencing data for 39 pure pancreatic juice in pancreatic ductal adenocarcinoma (PDAC). (XLSX)  Click here for additional data file
Genes (7): KDR, ATM, TP53, APC, FGFR3, PDGFRA, AKT1

Column: pone.0098718.s003.xlsx-54-Gene_Sym
Caption: Deep-sequencing data for 39 pure pancreatic juice in pancreatic ductal adenocarcinoma (PDAC). (XLSX)  Click here for additional data file
Genes (7): PDGFRA, APC, ATM, ERBB2, NOTCH1, KDR, FGFR3

Column: pone.0098718.s003.xlsx-55-Gene_Sym
Caption: Deep-sequencing data for 39 pure pancreatic juice in pancreatic ductal adenocarcinoma (PDAC). (XLSX)  Click here for additional data file
Genes (10): PDGFRA, KDR, ERBB2, RET, FGFR2, APC, FGFR3, MLH1, TP53, EGFR

Column: pone.0098718.s003.xlsx-56-Gene_Sym
Caption: Deep-sequencing data for 39 pure pancreatic juice in pancreatic ductal adenocarcinoma (PDAC). (XLSX)  Click here for additional data file
Genes (5): FGFR3, ERBB2, APC, KDR, PDGFRA

Column: pone.0098718.s003.xlsx-58-Gene_Sym
Caption: Deep-sequencing data for 39 pure pancreatic juice in pancreatic ductal adenocarcinoma (PDAC). (XLSX)  Click here for additional data file
Genes (10): ERBB2, KIT, FGFR2, PIK3CA, FGFR3, PDGFRA, TP53, RET, KDR, APC

Column: pone.0098718.s003.xlsx-59-Gene_Sym
Caption: Deep-sequencing data for 39 pure pancreatic juice in pancreatic ductal adenocarcinoma (PDAC). (XLSX)  Click here for additional data file
Genes (10): KDR, SMAD4, FGFR2, RET, ERBB2, MET, PDGFRA, FGFR3, SMO, APC

Column: pone.0098718.s003.xlsx-60-Gene_Sym
Caption: Deep-sequencing data for 39 pure pancreatic juice in pancreatic ductal adenocarcinoma (PDAC). (XLSX)  Click here for additional data file
Genes (9): FGFR3, ERBB2, ATM, APC, FGFR2, PDGFRA, KDR, EGFR, PIK3CA

Column: pone.0098718.s003.xlsx-62-Gene_Sym
Caption: Deep-sequencing data for 39 pure pancreatic juice in pancreatic ductal adenocarcinoma (PDAC). (XLSX)  Click here for additional data file
Genes (11): KDR, PIK3CA, FGFR3, ALK, RET, PDGFRA, FGFR2, MPL, ERBB2, TP53, APC

Column: pone.0098718.s003.xlsx-63-Gene_Sym
Caption: Deep-sequencing data for 39 pure pancreatic juice in pancreatic ductal adenocarcinoma (PDAC). (XLSX)  Click here for additional data file
Genes (14): KRAS, KDR, SMO, EGFR, RET, KIT, APC, FGFR3, ATM, SMARCB1, ERBB2, MLH1, HRAS, PDGFRA

Column: pone.0098718.s003.xlsx-64-Gene_Sym
Caption: Deep-sequencing data for 39 pure pancreatic juice in pancreatic ductal adenocarcinoma (PDAC). (XLSX)  Click here for additional data file
Genes (11): GNAS, ATM, SMO, ERBB2, APC, PDGFRA, TP53, FGFR2, FGFR3, RET, KDR

Column: pone.0098718.s003.xlsx-65-Gene_Sym
Caption: Deep-sequencing data for 39 pure pancreatic juice in pancreatic ductal adenocarcinoma (PDAC). (XLSX)  Click here for additional data file
Genes (14): ERBB2, SMO, GNAS, MLH1, FGFR2, STK11, PDGFRA, ATM, EGFR, RET, APC, FGFR3, KDR, PIK3CA

Column: pone.0098718.s003.xlsx-66-Gene_Sym
Caption: Deep-sequencing data for 39 pure pancreatic juice in pancreatic ductal adenocarcinoma (PDAC). (XLSX)  Click here for additional data file
Genes (10): RET, PDGFRA, KIT, AKT1, FGFR3, FGFR2, KRAS, KDR, ERBB2, APC

Column: pone.0098718.s003.xlsx-67-Gene_Sym
Caption: Deep-sequencing data for 39 pure pancreatic juice in pancreatic ductal adenocarcinoma (PDAC). (XLSX)  Click here for additional data file
Genes (9): PDGFRA, SMAD4, FGFR2, FGFR3, GNAS, ATM, KDR, TP53, APC

Column: pone.0098718.s003.xlsx-68-Gene_Sym
Caption: Deep-sequencing data for 39 pure pancreatic juice in pancreatic ductal adenocarcinoma (PDAC). (XLSX)  Click here for additional data file
Genes (10): KDR, TP53, FGFR2, ERBB2, PDGFRA, EGFR, ALK, FGFR3, APC, RET

Column: pone.0098718.s003.xlsx-69-Gene_Sym
Caption: Deep-sequencing data for 39 pure pancreatic juice in pancreatic ductal adenocarcinoma (PDAC). (XLSX)  Click here for additional data file
Genes (10): PIK3CA, KDR, ERBB2, APC, KIT, RET, FGFR3, PDGFRA, MET, FGFR2

Column: pone.0098718.s003.xlsx-70-Gene_Sym
Caption: Deep-sequencing data for 39 pure pancreatic juice in pancreatic ductal adenocarcinoma (PDAC). (XLSX)  Click here for additional data file
Genes (13): PDGFRA, FGFR2, ATM, TP53, SMAD4, APC, FGFR3, RET, MET, ERBB2, KDR, KIT, EGFR

Column: pone.0098718.s006.xlsx-27-Gene_Sym
Caption: Deep-sequencing data for 10 resected tissues from PDAC concomitant with IPMN. (XLSX)  Click here for additional data file
Genes (14): FGFR3, PIK3CA, ATM, RET, FGFR2, RB1, MET, SMAD4, KDR, ERBB2, PDGFRA, ERBB4, APC, ALK

Column: pone.0098718.s006.xlsx-28-Gene_Sym
Caption: Deep-sequencing data for 10 resected tissues from PDAC concomitant with IPMN. (XLSX)  Click here for additional data file
Genes (13): MLH1, PDGFRA, PIK3CA, SMAD4, FGFR2, ERBB2, FGFR3, RET, APC, ATM, KDR, ALK, GNAS

Column: pone.0098718.s006.xlsx-29-Gene_Sym
Caption: Deep-sequencing data for 10 resected tissues from PDAC concomitant with IPMN. (XLSX)  Click here for additional data file
Genes (18): ERBB4, SMAD4, KDR, RET, EGFR, ATM, MET, APC, PDGFRA, IDH1, FGFR3, KRAS, SMARCB1, ALK, TP53, GNAS, ERBB2, KIT

Column: pone.0098718.s006.xlsx-30-Gene_Sym
Caption: Deep-sequencing data for 10 resected tissues from PDAC concomitant with IPMN. (XLSX)  Click here for additional data file
Genes (14): ATM, FGFR3, KIT, KDR, APC, SMAD4, FGFR2, SMARCB1, ERBB2, EGFR, RET, ALK, KRAS, PDGFRA

Column: pone.0098718.s006.xlsx-31-Gene_Sym
Caption: Deep-sequencing data for 10 resected tissues from PDAC concomitant with IPMN. (XLSX)  Click here for additional data file
Genes (20): KDR, RB1, RET, EGFR, CDH1, TP53, KIT, IDH1, SMO, MLH1, KRAS, APC, FGFR3, FBXW7, FLT3, BRAF, FGFR2, PTEN, PTPN11, PDGFRA

Column: pone.0098718.s006.xlsx-32-Gene_Sym
Caption: Deep-sequencing data for 10 resected tissues from PDAC concomitant with IPMN. (XLSX)  Click here for additional data file
Genes (12): KDR, FGFR3, PTEN, PTPN11, PDGFRA, EGFR, CTNNB1, TP53, SMAD4, APC, RET, KRAS

Column: pone.0098718.s006.xlsx-33-Gene_Sym
Caption: Deep-sequencing data for 10 resected tissues from PDAC concomitant with IPMN. (XLSX)  Click here for additional data file
Genes (14): FGFR2, TP53, PIK3CA, GNAS, ATM, FGFR3, AKT1, ERBB2, KIT, APC, BRAF, KRAS, STK11, PDGFRA

Column: pone.0098718.s006.xlsx-34-Gene_Sym
Caption: Deep-sequencing data for 10 resected tissues from PDAC concomitant with IPMN. (XLSX)  Click here for additional data file
Genes (15): RET, NOTCH1, TP53, PDGFRA, MET, FGFR2, FGFR3, AKT1, ATM, APC, KRAS, PIK3CA, KDR, FLT3, KIT

Column: pone.0098718.s006.xlsx-35-Gene_Sym
Caption: Deep-sequencing data for 10 resected tissues from PDAC concomitant with IPMN. (XLSX)  Click here for additional data file
Genes (9): KIT, ATM, KRAS, RET, APC, FGFR2, KDR, FGFR3, PDGFRA

Column: pone.0098718.s006.xlsx-36-Gene_Sym
Caption: Deep-sequencing data for 10 resected tissues from PDAC concomitant with IPMN. (XLSX)  Click here for additional data file
Genes (21): RB1, FGFR2, ERBB4, PIK3CA, TP53, FBXW7, PDGFRA, KDR, GNAS, FGFR3, SMO, APC, JAK3, PTPN11, SMAD4, ATM, FLT3, KIT, ERBB2, RET, BRAF
